Paper: PMC8275802
Gene lists read by software from the paper's tables and supplementary files (Rummagene). Names were converted to human gene symbols, whatever the organism studied; row order is not kept.

Column: 41598_2021_92692_MOESM4_ESM.csv--name; 41598_2021_92692_MOESM4_ESM.csv--shared_name
Caption: interaction with TMEM179B, OPRM1, FAM209A, GPR152, AQP2, and SHBG genes in Supplementary Data File **S4**  Supplementary Data File 4
Genes (7): OPRM1, GPR152, TMEM179B, AQP2, SHBG, TMEM236, FAM209A

Column: 41598_2021_Article_92692.nxml--Gene_name
Caption: based on the overall survival analysis. Total 5 genes namely VSTM2A (log-rank p = 0.0**1**)  List of genes significant for classifying CRC dataset based on the literatureETFDHNR5A2TMEM236VSTM2AGLDN
Genes (5): NR5A2, TMEM236, VSTM2A, ETFDH, GLDN
